Paper: PMC3865659
Source: Rummagene, which extracts columns of genes from supplementary tables. Genes are given as human symbols even where the study used another organism, and not in the table's order.

Column: jcmm0012-1177.nxml--Gene_symbol
Caption: Peer reviewed publications (PubMed, http://www.ncbi.nlm.nih.gov/, status as of December **2**)  Bone markers in CKDACP5ALPLB2MBGLAPBMP1BMP10BMP15BMP2BMP3BMP4BMP5BMP6BMP7BMP8ABMP8BBMPR1ABMPR1BBMPR2COL1A1COL1A2CSF1CSF2CTSLFGF23FN1GDF5GDF6GDF7IFNGIGF-1IL11IL1AIL1BIL6LEPMEPEPHEXPLAUPTGES2PTHSERPINE1SPARCSPP1TGFB1TNFTNFRSF11B
Genes (45): ACP5 ALPL B2M BGLAP BMP1 BMP10 BMP15 BMP2 BMP3 BMP4 BMP5 BMP6 BMP7 BMP8A BMP8B BMPR1A BMPR1B BMPR2 COL1A1 COL1A2 CSF1 CSF2 CTSL FGF23 FN1 GDF5 GDF6 GDF7 IFNG IL11 IL1A IL1B IL6 LEP MEPE PHEX PLAU PTGES2 PTH SERPINE1 SPARC SPP1 TGFB1 TNF TNFRSF11B
